Paper: PMC13596727 (part 2 of 2)
Source: Rummagene, which extracts columns of genes from supplementary tables. Genes are given as human symbols even where the study used another organism, and not in the table's order.

Column: jciinsight-11-192830-s104.xlsx-DEGs_Figure3-genename
Genes (487): P2RX7 HAUS1 UBE2L3 SLC25A40 IMPA2 NDUFA3 ID2 COX6B1 C2CD5 SHPRH LCP1 MAP3K1 SAP18 CTNNBIP1 MARF1 TBC1D10A BUB3 RPL35A KCNC3 EIF3G ZBTB38 CALHM6 XPC ZDHHC1 CTSB ERICH1 EFHD2 SSBP1 PTCH2 PSME2 SLC25A37 BLOC1S6 ALKBH7 RNF19B RSRP1 POMP ACSL3 KATNBL1 GSTO1 GPR183 GK ARL14EP TRAPPC6B THBD PLD4 NPHP3 ATP6V1D MPG SUMO1 COXFA4 ZNF451 CD63 PHACTR1 CHSY1 RAB37 GBP2 IL31RA GNA15 PSME1 SERP1 CLPX SAP30 IVNS1ABP ACTG1 HNRNPA1 RPL32 ZNF217 LAP3 MAPK1IP1L SMU1 MAPK6 DNASE2 OAZ1 ETF1 JPT1 NDUFA12 DUSP3 LDLRAD4 PPIF KLHL24 TTC9 TMEM80 SPIDR ACTN1 EIF3K ARHGEF3 EREG COX5B RPSA FABP5 RFFL CREB5 C19orf25 HHEX GRPEL1 DNAJC8 CCL3 TCP11L2 MYOF RPS12 GRINA UBE2L6 LARP4 CLASRP TNFRSF14 IGFLR1 SOX4 C2 L1TD1 METRNL ATP5MG MS4A6A ICAM1 CARD16 HLA-DMA HLA-DPB1 BLVRB FOXO3 MAPRE1 TSPAN4 CAPG TMSB10 BTN3A1 ARPC5L CUL4B ADA2 NSUN5 CLEC4E GNG5 MBP WDR1 NAPA PSMA4 PER1 AKNA CXCL2 RGCC COX8A NDUFB10 RASGEF1B TFEC ALDH1A1 FHL3 VAMP5 ARHGAP1 LDLR ZNF770 ITPRIP ARHGEF2 CAMK2D CDIP1 MAP2K2 CD55 GNPAT RBIS COX7A2L SFTPD FAM110A TMEM260 ASRGL1 HLA-DQA1 ATF3 STAG2 GNG2 STOM CAMK1D UQCRH MAP3K7CL COG2 RPL28 PSMA7 ATP1B1 RER1 AREG GNG10 DCAF12 ZBTB4 UPP1 SHISA5 AKIRIN2 HBB P2RY10 FKBP5 NARS1 PRKACB TPM4 RIPK2 MRPL33 ARLN TAMALIN ZBTB43 TRIM38 KBTBD11 PSTPIP2 NLRC5 SPRYD3 PTGR3 HCAR3 PIK3R1 FTH1 TMEM43 TCIRG1 PSMB10 DDX42 POLD3 AGO1 PLAUR PWWP2A FTL CASP4 PGLS RPL11 GSAP NFIL3 TNFAIP3 GBP5 DBI LMBRD1 CYCS CXorf38 GSTK1 ICAM4 NEU1 B4GALT1 RGS10 SERPINA1 NLRP3 LARP4B RASSF1 MPP1 CCNH LGALS3BP DNAJB6 CFL1 HLA-E H2AJ RBCK1 DHX57 KDM6B CNIH4 RPL14 PFDN5 RPL19 ZFP36 ANAPC15 BLVRA FOSL2 DNPH1 NAP1L1 PIM3 NDUFA13 ACSL1 HMGA1 CCDC71L NRG1 ATP5PF PAGR1 TES HBA2 PEX2 ELF1 AIF1 NME2 SCGB3A1 CSTA CD14 LKAAEAR1 RABGEF1 CD36 RNF122 ATP6V1F HLA-DRA SLC3A2 JAK3 OTUD1 ARPC3 QSOX1 GUK1 RAC2 P2RX4 UBA52 ATF5 COPE ATOX1 TTC14 LRRK1 NIBAN1 BAZ1A RNASE2 MXD1 SMCO4 AGFG1 ANKRD17 PARP14 ELOB COX7C SAMSN1 MRPL54 RELL1 JOSD2 BST1 ERN1 SPN RPAIN SYT17 HBA1 CD74 DPEP2 VAMP3 UBE2S CD83 ICAM2 MTPN NANS RNPC3 CIMAP1B EIF4A1 RPL26 IFI35 CTSA ARL4A PSMB1 CLU CREG1 HLA-DOA FAM217B PIK3CG PEA15 ATP13A3 PPA1 AKR1A1 PSMB3 ALDH2 PSMB8 GM2A GSDMD RACK1 ZNF395 PSMB9 ATP1B3 KRT10 UFC1 IRF8 STAT3 HLA-DPA1 SLC35E3 TXNL4A CBR1 STAB1 HYCC1 SLC2A3 UQCR10 BACC1 CDC26 FOLR3 MARCKSL1 SECTM1 ATP6V0D1 SCO2 ACAA1 JUND PLAC8 HLA-F S100A8 NFATC3 RBM14 CUL1 BICD2 UBL5 TRNP1 RPL29 GBP1 COX17 CRTAP ACOX1 LILRB4 AGTRAP RPS28 NRM UBE2J1 TPGS1 SYAP1 ETFB RPL30 EIF1 ATP6V1G1 RTN1 STARD4 KHDC4 HDAC4 NACA TAP1 PTCD3 RPL8 GADD45GIP1 METTL9 GRN WARS1 CMC2 LUC7L3 PNP XPNPEP1 UBASH3B NCOA3 GPSM3 LCP2 TMEM219 HLA-B RPS3 PRELID1 TRMT10C NPC2 SLC60A2 SELENOK S100A12 MTHFR EGR3 STAT1 PRRC1 TAPBP IL1RN B2M GADD45B MYL12B TYW5 IL1B MTSS1 BCL2A1 LY96 ATM GAPDH GABARAPL2 RPLP1 IRF1 TMEM167A ATXN3 C19orf53 IGBP1 MTHFD2 EIF2B1 PTAR1 PTPRJ INSIG1 TMEM154 HOMER3 FCGR1A HLA-DMB PRDX2 RPS8 BLOC1S1 RPL10A CD48 KIAA0319L PSMC6 MRPL14 AQP9 SLC40A1 MIF TYMP EAF1 RPLP0 HAVCR2 MMP24OS SH3BP5 PILRA TAP2 EHD4 RAB20 ABRACL NAA10 SOD2 RPS15 B3GNT5 GLB1 PRMT2 RAB34 VSIG4 SGK1 MT2A RBBP6 C1QA GMFG HBEGF NCF1 TPPP3 SUMO3 ZFAND6

Column: jciinsight-11-192830-s105.xlsx-Fig4E-gene
Genes (76): MXD1 HLA-B HLA-DMB MAP3K1 CLEC4E CD63 ACAA1 GADD45B IL1B KDM6B ACSL1 TNFRSF14 EIF3G GUK1 TYMP MRPL54 FOSL2 ZFP36 HLA-DPB1 TAPBP PER1 HLA-E TAMALIN ID2 UBE2J1 OAZ1 SCO2 RABGEF1 ICAM1 FTH1 ATF3 CD74 HLA-F HLA-DQA1 RER1 EIF3K EFHD2 PLAUR GMFG TNFAIP3 IL1RN UBA52 IRF1 PPIF HLA-DRA METRNL RPS15 CCL3 B2M SLC3A2 EIF4A1 AGTRAP RNF19B RPLP0 HLA-DMA SOD2 RAB20 CIMAP1B PIM3 EREG SGK1 RPS28 CFL1 ANKRD17 CLASRP RNASE2 EGR3 CXCL2 JUND PGLS PFDN5 HLA-DPA1 NCOA3 NPC2 CD83 NAPA

Column: jciinsight-11-192830-s105.xlsx-Fig4G-gene
Genes (178): ZNF282 IKZF1 JUND IRF8 ZBTB18 CTCF TFEB IRF1 NR3C1 NFYA BCL6 CEBPA SMAD3 ZKSCAN1 IRF9 SP1 PRDM4 NFIX ERF KLF13 KLF5 ZNF148 IRF3 EGR2 TFCP2 RELA CLOCK TGIF2 MEF2C XBP1 TCF12 RUNX2 POU2F2 STAT3 OLIG1 USF1 NR3C2 ATF6 ZNF274 ZNF143 MZF1 REL POU2F1 ZBTB7B NFE2L1 IRF7 NFIA KLF4 ZNF652 NR2C1 NR1D2 RFX1 ELF2 ELK4 SP3 CEBPD CUX1 FLI1 ZNF410 TFE3 SP4 MXI1 TCF3 HMBOX1 ZNF263 MAFG ZNF136 GMEB2 RFX3 PRDM1 NFIC TGIF1 STAT1 IRF4 RFX2 MEF2A KLF2 TCF7L2 PBX2 PPARD MGA ESR1 ZNF24 SREBF2 KLF6 ZBTB7A ZNF317 SOX4 ETS2 ZNF341 MEF2B CREM IRF5 E2F6 FOXO3 BHLHE40 RARA MAX RXRB RELB EGR1 ZNF16 CREB1 NR6A1 NFE2 FOS RREB1 ATF7 ESRRA NFATC3 KLF10 ATF2 JDP2 SMAD5 GABPA MLX RFX7 FOXK2 MAFK MAZ FOXN3 HIF1A E2F4 ELF4 FOSL2 ATF4 SPI1 JUN MNT REST ETV6 MTF1 FOXP1 MEF2D NFKB1 USF2 VEZF1 TBX19 PLAGL2 NFYC ETV3 MITF IRF2 NR2C2 CEBPB ELF1 YY1 FOSL1 ZNF384 VDR BACH1 KLF3 ZKSCAN5 RUNX3 TCF4 NFKB2 E2F3 SP2 NFIL3 ZNF75D TP53 PBX3 TFEC ATF3 SREBF1 MAFF ELK3 JUNB RBPJ NR4A1 FOXK1 PKNOX1 EGR3 NRF1 VENTX KLF11 TFDP1 HSF1

Column: jciinsight-11-192830-s105.xlsx-Fig4G-motif_name
Genes (177): TBX19 JUN FOSL2 NFYA ZNF384 ZNF410 TFEB MEF2B PKNOX1 ZBTB7B NFIL3 BHLHE40 PBX2 MGA FOS MNT GABPA RELB ELK3 ZNF282 TCF3 ETV3 RUNX2 RFX3 IRF8 FOXN3 NR1D2 JUND MAZ STAT1 ZNF16 NR3C2 ATF3 CLOCK RFX7 ZNF317 ATF6 E2F4 NFIX MXI1 HIF1A FOSL1 ELF2 ZKSCAN5 KLF5 ZNF274 ZNF136 PRDM4 RARA KLF10 BACH1 NR3C1 CEBPB MITF MAFK ATF2 ZBTB18 NFIC TGIF2 TFEC EGR2 IKZF1 SP1 ZNF652 E2F6 IRF2 ESRRA USF2 NFE2 EGR3 REL SP4 POU2F1 IRF4 GMEB2 CUX1 RELA JDP2 SPI1 IRF3 NR4A1 NFATC3 TFCP2 ETV6 SREBF1 IRF7 ZNF143 ZNF263 PPARD KLF3 ZNF341 KLF6 ZNF75D POU2F2 IRF5 USF1 FLI1 MEF2D NFIA MTF1 NRF1 TFE3 RFX1 CTCF CEBPD NR2C2 HMBOX1 MAX MAFF JUNB ELK4 MLX MEF2C KLF2 OLIG1 IRF1 CEBPA FOXK1 SP2 IRF9 TCF7L2 ELF4 NR2C1 SMAD5 MEF2A FOXP1 RBPJ RFX2 CREM PLAGL2 ATF7 XBP1 KLF13 CREB1 E2F3 ZBTB7A BCL6 ELF1 FOXK2 VEZF1 NFYC ERF ZKSCAN1 PBX3 KLF11 VENTX FOXO3 ESR1 SMAD3 RUNX3 HSF1 VDR PRDM1 NR6A1 STAT3 SREBF2 NFE2L1 TP53 ETS2 TCF4 SP3 SOX4 TFDP1 ZNF24 RREB1 TGIF1 YY1 MZF1 NFKB1 RXRB ATF4 MAFG EGR1 ZNF148 REST KLF4 NFKB2

Column: jciinsight-11-192830-s105.xlsx-Fig6E-genename
Genes (483): TCP11L2 TAP1 RPL29 PIM3 C19orf25 CSTA ITPRIP NPC2 ACAA1 ACTG1 PSMC6 TCIRG1 BST1 LMBRD1 MARCKSL1 RER1 TMSB10 STAT3 ATP1B1 COX17 ATF3 CUL1 HMGA1 FKBP5 RASSF1 PWWP2A MAP3K1 POLD3 SELENOK DPEP2 CTSA CCNH NDUFA13 INSIG1 ARHGEF2 NACA RPLP1 GNPAT AIF1 DHX57 NRM TBC1D10A NLRP3 TMEM80 LDLRAD4 LCP1 COG2 CLASRP RPS12 STOM LCP2 RBIS TSPAN4 B4GALT1 KCNC3 IRF1 PTCD3 EGR3 METTL9 COPE RPL26 GNA15 GSDMD EIF1 IL1RN KHDC4 CCL3 ATP6V1F MRPL54 SUMO1 RPLP0 SMU1 RPL11 SH3BP5 PIK3CG UPP1 BLOC1S1 ETF1 PSMB3 ZFAND6 TAMALIN ACOX1 RPS28 BACC1 UBE2L3 ICAM4 EIF2B1 COX8A ATF5 SPIDR CASP4 ACSL3 FCGR1A HCAR3 PTCH2 BTN3A1 ACSL1 TXNL4A HLA-DMA IFI35 MYL12B AREG CXorf38 ATP6V1D HLA-B LAP3 ASRGL1 THBD HBEGF MAPRE1 RNPC3 GRINA TPM4 FOLR3 SAMSN1 ARHGEF3 PFDN5 DNPH1 RNF122 RNASE2 CD83 RAC2 RPL19 UBL5 PIK3R1 AKNA PSMB10 UBE2L6 ELF1 STAT1 CUL4B FOSL2 HLA-E RABGEF1 HLA-DPA1 RPS8 MBP UQCRH SOD2 PTGR3 ZFP36 PARP14 RFFL SERP1 IL1B ATP5MG AGTRAP GADD45B TTC14 HLA-DMB P2RX4 PTAR1 UFC1 TYMP NCF1 SFTPD PSMA4 TMEM260 COXFA4 ACTN1 MXD1 FOXO3 ID2 ATM RBM14 GM2A NEU1 CFL1 SYT17 MARF1 KIAA0319L TMEM167A FAM110A RPS15 RAB37 CIMAP1B PSME2 CARD16 HAUS1 ATP13A3 ERICH1 AKR1A1 MAPK1IP1L CLPX RGCC TMEM43 JUND MAPK6 MTPN HLA-F ZNF217 CAPG AKIRIN2 HLA-DPB1 ATOX1 TNFAIP3 GSTK1 NFIL3 CAMK1D CD14 NDUFA3 ATP1B3 CDIP1 GRPEL1 AGFG1 PRDX2 KLHL24 SAP30 MT2A RASGEF1B METRNL ALKBH7 RPL14 HLA-DRA FABP5 TAP2 LARP4B TFEC EIF4A1 GNG2 ARLN RSRP1 PPIF ARHGAP1 RELL1 HLA-DQA1 HYCC1 RPS3 CYCS PSMB9 LKAAEAR1 TES MIF PSMA7 HAVCR2 HBA1 RIPK2 JAK3 COX6B1 PSMB8 NANS RPL32 SCO2 SERPINA1 MTSS1 CD36 TRNP1 PSME1 GBP1 CDC26 KDM6B OAZ1 OTUD1 SOX4 SPRYD3 PRRC1 RPSA P2RX7 C19orf53 EIF3G SLC25A40 SECTM1 S100A8 GSTO1 TRAPPC6B BLOC1S6 KATNBL1 NLRC5 CCDC71L RNF19B RAB20 ZBTB38 MMP24OS PER1 RPAIN TTC9 VSIG4 GPSM3 LGALS3BP EFHD2 COX7C XPC MPP1 GAPDH DNASE2 NDUFA12 ARL4A RACK1 NARS1 GK ATP6V0D1 LRRK1 RPL10A BLVRB DNAJB6 NRG1 ERN1 ALDH2 MAP3K7CL NSUN5 EREG CTSB SGK1 MPG BICD2 GNG10 XPNPEP1 IVNS1ABP ZNF770 CTNNBIP1 TRMT10C UBE2J1 PRELID1 CHSY1 ZBTB4 PTPRJ CBR1 AGO1 CLEC4E ABRACL C2CD5 GBP5 PILRA COX7A2L TNFRSF14 RPL35A GBP2 NAP1L1 ARL14EP C2 PLD4 HNRNPA1 UBASH3B HDAC4 LILRB4 FAM217B EIF3K PHACTR1 MTHFD2 ZNF395 DNAJC8 TYW5 BLVRA NFATC3 SMCO4 DCAF12 PEA15 ZNF451 SAP18 SLC40A1 RPL8 ELOB IGBP1 VAMP3 NAPA CD63 HOMER3 L1TD1 GSAP ALDH1A1 PLAUR KBTBD11 CD48 CREG1 ADA2 FHL3 RBCK1 GUK1 ARPC5L TAPBP MRPL14 TPPP3 HLA-DOA MRPL33 NAA10 CAMK2D ATP6V1G1 CXCL2 LARP4 UBA52 PSMB1 BUB3 PEX2 DDX42 SHISA5 SLC60A2 SLC25A37 ETFB CREB5 SPN RAB34 PAGR1 EHD4 DUSP3 LUC7L3 CRTAP KRT10 P2RY10 ATXN3 NDUFB10 PPA1 PRMT2 RPL28 CD55 STAG2 TMEM154 PSTPIP2 TPGS1 VAMP5 CD74 ARPC3 PGLS ATP5PF COX5B SHPRH S100A12 STARD4 NPHP3 CMC2 CNIH4 NME2 TMEM219 B2M ANAPC15 BAZ1A ANKRD17 GRN SLC35E3 NCOA3 SYAP1 IRF8 IMPA2 WDR1 ICAM1 HBA2 LY96 MS4A6A WARS1 SLC2A3 GNG5 RTN1 MYOF UQCR10 PRKACB SCGB3A1 BCL2A1 HHEX ZBTB43 H2AJ JOSD2 ZDHHC1 AQP9 MTHFR SUMO3 RPL30 TRIM38 B3GNT5 PLAC8 DBI IGFLR1 PNP UBE2S SLC3A2 EAF1 MAP2K2 GPR183 RGS10 ICAM2 JPT1 LDLR CALHM6 GADD45GIP1 POMP QSOX1 GABARAPL2 C1QA GMFG FTL GLB1 HBB FTH1 SSBP1 RBBP6

Column: jciinsight-11-192830-s105.xlsx-SuppFig5A-Unnamed_0
Genes (482): HLA-DQA1 BLVRA GLB1 IVNS1ABP CAMK1D PTGR3 STAG2 DNAJB6 RPL32 FCGR1A UFC1 POLD3 ZBTB38 DUSP3 TTC14 KIAA0319L TPGS1 HLA-DMA ERN1 CFL1 ATF5 KHDC4 UBA52 GBP1 DPEP2 RPS8 STOM PIM3 MTHFR NACA RPAIN MAP2K2 PSMA4 ARL14EP S100A12 CLEC4E ARL4A POMP ZFP36 SHISA5 TMEM80 KATNBL1 NDUFA12 NRG1 TPM4 CAPG JAK3 CXorf38 GRN ATP5PF HLA-F ALKBH7 IL1B FTL NPHP3 RPL35A PPIF HOMER3 CCDC71L TRIM38 ANAPC15 ARHGAP1 AGTRAP GNPAT MAP3K1 RBCK1 GSTO1 RNASE2 RPLP1 NANS HLA-DPB1 LAP3 ZDHHC1 CD83 HAUS1 CLPX CD63 PIK3R1 NFATC3 TAP1 FAM217B PTCD3 BTN3A1 RAB37 NRM B4GALT1 TCP11L2 MBP LKAAEAR1 OTUD1 PILRA HLA-DRA TYW5 MPP1 TMEM43 SMU1 CLASRP CD36 SHPRH GADD45B HMGA1 LDLR TMEM219 LY96 SPRYD3 ELF1 ZNF451 RNPC3 TRMT10C SGK1 P2RX4 SPIDR RGCC PSMA7 AKR1A1 VAMP5 MXD1 CAMK2D SERP1 ATM RPS3 COG2 DCAF12 GPR183 RAB20 UPP1 ARPC3 PRDX2 BST1 EGR3 ATP13A3 RPL11 AGO1 MAPK1IP1L COX17 XPC LILRB4 SCGB3A1 DNPH1 HLA-DOA RIPK2 PSME2 ETFB TES COX5B ATP6V1D STAT3 MYOF RAB34 BLOC1S1 PSMB1 IL1RN SH3BP5 GSDMD ATP6V1F HDAC4 TNFAIP3 HYCC1 HLA-DPA1 PRRC1 JPT1 LRRK1 H2AJ B3GNT5 CBR1 GK RNF122 HBA1 LMBRD1 EAF1 HBB C2CD5 NAP1L1 EIF2B1 SLC25A37 UQCRH BCL2A1 ATP6V0D1 CUL4B SYAP1 RPL28 TFEC SSBP1 BUB3 JUND GRINA RSRP1 TRNP1 P2RX7 LDLRAD4 LCP2 TSPAN4 RBBP6 IRF1 CIMAP1B C19orf25 GBP2 IGBP1 STAT1 MAP3K7CL SMCO4 MRPL14 RPL8 TMEM154 ADA2 PER1 RAC2 KBTBD11 PHACTR1 CYCS RPL19 CASP4 ETF1 CHSY1 SECTM1 COX6B1 SOX4 PLAC8 RGS10 KRT10 GNG10 HNRNPA1 AKIRIN2 INSIG1 RPL30 CUL1 GAPDH DHX57 PSMB3 PAGR1 NAA10 PLD4 ICAM2 SLC25A40 SLC60A2 COX7A2L MRPL33 PSMC6 SLC35E3 ABRACL PSTPIP2 CTSA ZNF395 SPN SELENOK RTN1 DBI GM2A CREB5 AGFG1 EREG NDUFA13 NARS1 NDUFB10 ZNF770 NME2 MAPK6 PRKACB MS4A6A TYMP THBD CXCL2 METRNL TMEM260 UBE2L3 RPLP0 NSUN5 SCO2 OAZ1 P2RY10 PEX2 TTC9 SYT17 GNG5 GADD45GIP1 AQP9 MARF1 COPE L1TD1 COXFA4 AKNA PFDN5 IRF8 FKBP5 CDIP1 ARHGEF3 CDC26 PGLS FTH1 ELOB ALDH2 TNFRSF14 GUK1 ATP1B1 CMC2 TAPBP DNASE2 JOSD2 UBL5 AREG ALDH1A1 C19orf53 PLAUR ACTN1 RABGEF1 DDX42 ACTG1 ICAM4 TPPP3 PNP NPC2 IGFLR1 CREG1 PIK3CG PSMB10 KLHL24 PPA1 RPS12 HAVCR2 CD14 HLA-DMB ATP6V1G1 TAMALIN CNIH4 ZFAND6 WDR1 RPS28 MAPRE1 VSIG4 MYL12B TAP2 GSTK1 VAMP3 NDUFA3 PTCH2 TXNL4A MTPN SUMO3 PEA15 RPL14 RFFL CD55 BAZ1A HBEGF TBC1D10A GPSM3 SAMSN1 BICD2 FOXO3 EIF1 ZBTB4 ID2 SLC40A1 GNA15 KCNC3 PARP14 GMFG BACC1 MRPL54 ACAA1 COX8A S100A8 NCF1 ACSL3 FOLR3 NEU1 ATP1B3 HLA-E RACK1 SLC3A2 NLRC5 EFHD2 HLA-B GSAP PWWP2A MIF NLRP3 CD48 SAP30 MTSS1 HHEX LARP4B GNG2 AIF1 RPSA CARD16 UQCR10 MPG PRMT2 EIF3G ACOX1 LGALS3BP ARLN PSMB9 IFI35 ACSL1 PSMB8 ITPRIP SERPINA1 EIF3K SUMO1 ARHGEF2 ERICH1 ATP5MG NFIL3 RPL10A COX7C LUC7L3 ATOX1 CRTAP MT2A RBM14 METTL9 FABP5 RPS15 CSTA ATF3 RER1 UBE2S DNAJC8 CTSB EHD4 CTNNBIP1 ATXN3 LCP1 TMSB10 SAP18 C1QA RPL26 UBE2L6 GBP5 GRPEL1 UBASH3B PRELID1 CCL3 RELL1 MMP24OS STARD4 ZBTB43 C2 LARP4 KDM6B B2M TRAPPC6B ZNF217 WARS1 ICAM1 EIF4A1 TMEM167A PSME1 FAM110A SFTPD SLC2A3 GABARAPL2 MARCKSL1 IMPA2 PTPRJ RASGEF1B FHL3 NAPA XPNPEP1 QSOX1 RASSF1 UBE2J1 HBA2 TCIRG1 HCAR3 CCNH CALHM6 PTAR1 RPL29 RNF19B ARPC5L CD74 ASRGL1 SOD2 FOSL2 NCOA3 BLVRB ANKRD17 MTHFD2 BLOC1S6

Column: jciinsight-11-192830-s105.xlsx-SuppFig5B-Nearest_genes_to_unlinked_CD_Up-DAPs
Genes (501): CHST15 NCF2 ZFAND3 LGALS2 BCL10 SNX29 KMO TPR RBX1 MECP2 AIMP1 TIAL1 PTPN12 ADAMDEC1 BTG3 CLTCL1 SLAIN2 SLC7A5 HIVEP3 NLK CYTH1 G3BP1 IFNGR2 PLEKHG3 CHD2 LRIG2 WNT5B CWH43 NEDD9 ACTR1B ARMC2 ST3GAL2 NCAPG2 BBC3 CERS6 GATAD2A CDV3 ING2 CEBPA TMEM63B TANK TP53BP2 ULK4 CYP2F1 TLE3 OAZ2 HIP1 RASGEF1B LONP1 NFKB1 TSPYL4 GSAP APOBEC3A PRKACA JARID2 EIF4G3 ITGA6 NFE2L2 GLG1 ZC3H12C PWWP2A NCR3LG1 SEC24A RNF144B TOM1 PPP4R3B YY1 PNPLA1 PDE6H ADAR SAMD12 CLIC4 LONRF1 SMAD3 STEAP1B TNFSF8 P2RX7 KLF10 P4HA1 PPP1CB RNF121 ANXA7 SLC1A2 KDM4B LYN SIN3A SLC25A6 NCOA4 LMO1 METTL6 OSGIN2 PDIA4 PIK3R5 MANBA POLM ZNF706 TNIP2 C2orf42 HIVEP1 TPCN1 SEH1L CCND2 MMP2 USP22 MSL2 ANP32A VOPP1 TXNDC11 ADK HNRNPA3 TPT1 PPCDC TMEM18 SIRT4 MIS18A TRMO RABL2A SEMA4B TEX13C CCDC180 AP4S1 PRCP ELF2 SIGLEC10 AP4B1 MBNL1 RCC1 ITGB8 CREB1 TNIP1 ALCAM FAM86B1 MYOM2 ZNF444 DUSP10 RAPGEF6 TEX44 SUSD6 CDK4 EIF2A LPXN CAPG KAT6B SMG7 CTDSPL TRAPPC9 PTP4A2 DDX27 ATP6V1D TLE4 CD82 SIRPA SFMBT2 SLC11A2 MRTFA YY1AP1 ATP5MC1 TICAM1 KIF5C SPNS1 UBP1 CREM MARF1 IRAK2 IQSEC3 PTPRE WDR97 SRRM1 PTX3 NBN TNFAIP6 RPS6KA5 KLHL5 SFT2D1 KCTD9 PAK1 SMKR1 IQGAP2 DNAJC27 PHF12 PPM1B PCID2 C6orf62 LAMB3 MGST2 AKNA KIF21A SETD5 TNFSF14 NBPF14 ZNF267 AQP9 LRRC8B RILPL2 CTSB CCDC200 AFAP1 TBCCD1 WSCD2 ZBTB2 ARHGEF3 CAMTA1 PGRMC2 CD58 TMBIM4 ATOSB ZC3H18 CPEB4 F3 ZSWIM4 SDR42E2 CLCN3 EIF4G2 KMT2E ARF4 LRRC37A3 ABCG1 ATP6V0D1 ATG5 PCF11 BAZ1A STYXL1 WDR81 NR1D2 KLHL27 HSPA8 SLC9A8 AKAP11 ANXA1 PIP4P1 THRAP3 B9D2 PIWIL4 CYBB NBEAL1 SGO1 POLDIP3 RTEL1 TRIM45 ACAP2 CKS2 ABCA6 RASSF2 ZDHHC5 PNPLA8 GTF2A1 ETV3L ARID4A RAP2B CSGALNACT1 KCNA2 CAPZB SLC43A2 LRP1B NFAT5 SRF IDO2 HCK ARHGAP31 GOLGA7 PADI2 EIF2AK3 CDC42EP3 KCNQ1 EFHB TSSC4 MTAP CRISPLD2 MAP3K5 CAMKK2 MAP3K8 FMNL1 UXS1 FERRY3 LARP4B COPS3 SERTAD2 PDLIM7 ECE1 LPAR1 TNRC6C ATP9B UPB1 NAIF1 RAPGEF2 PDE4B TMEM131L KYNU SPAG9 IL10RA MAP3K14 MTSS1 TRIM24 MAP2K3 ARIH1 INPP5A SEMA5A CCNL1 PDE4A EOLA1 CCRL2 ING1 C13orf42 PPID KCNC3 PAXBP1 SEC14L2 MVB12B TXNDC16 GTF3C1 MNT SUGT1 SLCO3A1 SIPA1L1 PKNOX1 LAP3 ZNF143 SERPINA1 ALG1L2 BIRC3 DCPH1 PLXNC1 PRKAR1B IKBKE RBMS3 HNRNPC GINS4 REL STT3B CARD19 COX14 PPP2R3B FAM161A TRIM28 MIDEAS CCDC122 RAB12 COX4I1 MTF1 TMEM39A HNRNPU IGLL5 CELSR3 SLAMF7 DENND5A MGA ALOX5AP TCTA HDAC4 PRKCD ATP6V1E2 CYCS CRLF2 P2RY1 CP BCLAF1 KDM8 PARVB MICOS13 ZBTB5 XCR1 PID1 TRIB1 PJA2 COQ7 THAP9 PFKFB3 BANP ACTR3 EEIG2 RNF216 ADTRP GPR157 EYA3 VPS26C CHD1 KIF13A RAC1 FAR2 RAB1A RBPJ ACSS2 SLC2A6 ZNFX1 EEF1A1 CDK19 TOB1 STEAP4 QKI RFX5 SNN PHACTR1 DDX59 NFE2L3 STK10 DUSP8 SEC23B MEI1 TBC1D7 NXT1 ALDH2 CSTF1 PGAP2 TFG VPS37C AP1S2 COQ10B KBTBD2 ZSWIM6 VEZT SH3RF3 PAG1 GGPS1 TMEM273 HIBADH NFKBIE TMEM242 SLU7 PLCB4 KLF13 DPYSL2 SLC19A1 CYLD MARCHF3 ATP2B1 NUMB AFF4 MICOS10 TADA2B HBP1 PPP1R15B RFX1 GTPBP6 RFX2 FBXW7 ZBTB25 ST6GALNAC2 LSM3 MAP3K2 PACRG RAPGEF1 UBE2D3 PTGES TMEM41B RAD51B INTS10 ATG7 MB21D2 YAF2 LPP ZBTB10 PKM GPCPD1 SIN3B MAPK14 CUX1 DTHD1 FGD2 CHST2 LY75-CD302 UBE2E1 SEPTIN7 UVRAG CDNF OTULIN CACYBP STAG1 LUC7L2 HOOK3 NEURL1 VCPIP1 PARP2 NDUFV3 SUCO RNF149 GNA15 AP3S2 TENT4A CAMK2D AP1S3 CRYZL1 CWC25 COXFA4L3 GCH1 GPR132 GSN PDCD1LG2 ZBTB21 ITGAM PPIAL4F DENND3 NR4A3 MAFB MGLL SETD3 MAP3K1 AIRIM CD55 GNG2 BCL7B PURB

Column: jciinsight-11-192830-s105.xlsx-SuppFig5B-Nearest_genes_to_unlinked_CD_Down-DAPs
Genes (49): TNNI2 TTC7A FAM86B2 SPMIP3 DNAJB12 CDK5RAP2 LYAR NVL PHKB RERE IRF2 METRNL ARMC9 TBC1D3B CALM2 MSH6 RGS2 ACBD6 RFX2 GLT1D1 TKT GSDME INPP5D PROS1 TNPO3 EPB41L4B C19orf12 RHOU TBXAS1 NCOR2 PNPLA7 TBCD SOX18 CCL3L3 MARCHF1 TENM2 CLMB ARHGAP26 DNM1 SCOC FMNL3 OSBPL9 MGMT WDR64 COL23A1 GAS7 SPTLC2 IL3RA EP300
